Gene lists read by software from the paper's tables and supplementary files (Rummagene). Names were converted to human gene symbols, whatever the organism studied; row order is not kept.

Genes (40): IRF7 P4HB C5AR1 HSPA8 GPNMB EGR1 ILK RPL13A SOD2 SIRPA S100A8 CEBPB IRF1 LGMN PTPRC SRP9 SH3BGRL3 CHIT1 CXCL9 ACTG1 LAPTM5 GSN MX1 STAT1 CXCL10 TNFSF10 SH3BP2 MAPKAPK3 IFI30 SCARB2 AP2S1 GLRX FN1 CTSS PLIN2 PLCB2 DDX3X CXCL3 MMP12 CD164
Column: 1471-2164-9-238.nxml--Gene_symbol
Caption: Human tags were assigned to their corresponding genes using Preditag® software [**2**]  Quantitative RT-PCR validation of human gene transcriptsChemokine activityIL-8CXCL3CXCL9CXCL10CytoskeletonGSNADFPACTG1Extra-cellular spaceMMP12PTPNS1FN1Inflammatory ResponseFCGR3C5R1CHIT1TNFSF10Membrane-associated proteinAP2S1GPNMBCD164SCARB2Processing, folding and targetingSRP9RPL13ALGMNHSPA8Response to stressSOD2GLRXMX1P4HBSignal transduction eventsS100A8SH3BGRL3MAPKAPK3ILKPLCB2PTPRCSH3BP2Transcription-related activityIRF1IRF7STAT1DDX3XCEBPBEGR1Lysosomal-associated proteinCTSSLAPTM5IFI30

Paper: PMC2430024
